Paper: PMC6008260
Gene lists read by software from the paper's tables and supplementary files (Rummagene). Names were converted to human gene symbols, whatever the organism studied; row order is not kept.

Column: main.nxml--Gene
Caption: gastrin expression. The specific genes altered with targeted gastrin siRNA treatment are shown in **Table 2**  Metastatic Genes Altered by Gastrin siRNA Polyplex TherapySSTRMMP3MMP2GNRH1IGF1CST7CDH11CCL7TSHRCDKN2ACXCR2CXCR4IL1βTIMP2APCCTSLMET
Genes (15): CST7 CXCR4 CXCR2 CTSL TIMP2 CDKN2A MET APC GNRH1 IGF1 MMP2 CDH11 CCL7 MMP3 TSHR
